Paper: PMC7383307
Source: Rummagene, which extracts columns of genes from supplementary tables. Genes are given as human symbols even where the study used another organism, and not in the table's order.

Column: SCI2020-4058760.nxml--Analyte
Caption: Osteoarthritic synovial fluids were characterized in terms of cytokines and chemokines by multilplex assay (**Table 1**)  Cytokines and chemokines in SFCXCL5CXCL6CXCL9CXCL10CXCL11CXCL12CXCL13CXCL16CX3CL1IL-1βIL-2IL-4IL-6CXCL8IL-10IL-16IFN-γGM-CSFMIFTNF-α
Genes (20): CXCL1 CCL17 CCL22 CCL13 CCL19 CCL23 CCL3 CCL27 CCL8 CCL20 CCL24 CXCL2 CCL26 CCL1 CCL11 CCL7 CCL15 CCL21 CCL2 CCL25

Column: SCI2020-4058760.nxml--Analyte_1
Genes (16): CXCL11 CXCL10 IL6 IL10 CXCL8 IL1B CXCL12 CXCL5 IL4 CX3CL1 CXCL13 MIF CXCL6 IL2 CXCL16 CXCL9
